Gene lists read by software from the paper's tables and supplementary files (Rummagene). Names were converted to human gene symbols, whatever the organism studied; row order is not kept.

Genes (12): APP, CHGA, CHI3L1, GPNMB, MAPT, NEFL, NPTX2, NRGN, SMOC1, SV2A, TGFB2, VGF
Column: 13024_2020_384_MOESM2_ESM.xlsx-S6_Reported_CSF_biomarker-Unnamed_1
Caption: data quality of our 5 discovery datasets from cortex, CSF and serum (Supplementary Table S**1**)  Additional file 2: Supplementary Table S1. Differential expression analysis of whole proteome from Human brain cortex tissues (data i). S2. Differential expression analysis of whole proteome from Human brain cortex tissues (data ii). S3. Differential expression analysis of whole proteome profiling of Human CSF (data v). S4. Differential expression analysis of whole proteome profiling of Mouse CSF (data ix). S5. Differential expression analysis of whole proteome from human serum (data x). S6. Previously reported AD CSF biomarker candidates. S7. Integrated ranking of proteins in all ten datasets

Genes (1724): AAMDC, AASS, ABAT, ABCA4, ABCA8, ABCB9, ABHD10, ABHD11, ABI3, ACAA1, ACAA2, ACAD8, ACAD9, ACADL, ACADM, ACADS, ACADSB, ACADVL, ACAT1, ACBD3, ACE, ACO2, ACOT1, ACOT13, ACOT7, ACOT9, ACSF2, ACSF3, ACSL1, ACSL3, ACSL4, ACSL6, ACSM2A, ACSM2B, ACSS1, ACSS3, ACTR3B, ACY3, ADAM11, ADAMDEC1, ADAP1, ADAR, ADCY5, ADCY9, ADGRB3, ADH1A, ADH1B, ADH1C, ADHFE1, ADI1, ADIRF, AFG3L2, AGA, AGK, AGPAT3, AGPS, AGRN, AGT, AGTRAP, AGXT, AGXT2, AHCYL1, AHCYL2, AHNAK, AHNAK2, AHSA1, AHSG, AIF1, AIFM1, AIMP2, AK2, AK3, AK4, AKAP12, AKAP13, AKAP7, AKAP9, AKR1A1, AKR1B1, AKR1B10, AKR1C1, AKR1C3, ALDH18A1, ALDH1A1, ALDH1A2, ALDH1B1, ALDH1L1, ALDH1L2, ALDH2, ALDH3A2, ALDH4A1, ALDH5A1, ALDH6A1, ALDH7A1, ALDOC, ALPL, AMER2, AMPD3, AMPH, AMT, ANKAR, ANKRD18B, ANKRD45, ANKS1B, ANLN, ANO2, ANXA1, ANXA3, AOX1, AP1B1, AP1G1, AP1M1, AP1S1, AP1S2, AP2B1, AP3B1, AP3D1, AP3M1, AP3S1, AP3S2, APMAP, APOA2, APOA4, APOL4, APOOL, AQP4, ARCN1, ARFGAP3, ARFGEF1, ARFGEF2, ARG1, ARHGAP12, ARHGAP18, ARHGAP25, ARHGAP26, ARHGAP35, ARHGDIB, ARHGEF1, ARHGEF2, ARHGEF7, ARL6IP5, ARMC10, ARPC1A, ARPC3, ARPP19, ARPP21, ARRB1, ARRB2, ASL, ASMTL, ASPA, ASRGL1, ATAD1, ATAD3A, ATF7IP2, ATG5, ATL1, ATP11B, ATP11C, ATP13A1, ATP1B2, ATP2A2, ATP2A3, ATP2B4, ATP5F1A, ATP5F1B, ATP5F1C, ATP5F1D, ATP5IF1, ATP5ME, ATP5MG, ATP5PB, ATP5PD, ATP5PF, ATP5PO, ATP6V0A4, ATP6V1F, ATP6V1G2, ATP6V1H, ATRX, AUH, AVEN, AVP, B2M, B3GLCT, B3GNT8, BABAM1, BACH2, BAG2, BASP1, BBOX1, BBS7, BCAN, BCAT1, BCAT2, BCKDHA, BCKDHB, BCL2L13, BCL2L15, BDH1, BHMT, BIN1, BIN2, BLMH, BPHL, BRSK2, BSCL2, BSN, BUB1B, C16orf89, C17orf75, C1GALT1C1, C1QBP, C1QL1, C1QL3, C1QTNF5, C2CD5, C4B, C4BPB, CA14, CAB39, CACHD1, CACYBP, CAD, CADM3, CADPS, CADPS2, CALCOCO2, CALM1, CALM2, CALM3, CALML3, CALR, CAMK1, CAMK1D, CAMK2B, CAMK2D, CAMK2G, CAMK4, CAMKK2, CAMSAP2, CAND2, CANT1, CANX, CAPG, CAPRIN1, CARS1, CARS2, CASKIN1, CASP1, CASTOR2, CBLN1, CBR1, CBR4, CBS, CC2D2A, CCAR2, CCDC144A, CCDC146, CCDC186, CCDC47, CCDC88A, CCDC9, CCL18, CCT3, CCT5, CCT7, CD163, CD276, CD320, CD46, CD74, CDCP1, CDS2, CDV3, CEL, CELF2, CEP170, CEP95, CES1, CES2, CFAP57, CFAP74, CFHR3, CFHR4, CGN, CHAC2, CHAD, CHCHD3, CHD6, CHGB, CHI3L1, CHID1, CHMP3, CHMP4A, CHMP4B, CHORDC1, CHST6, CIAPIN1, CIRBP, CISD1, CKAP4, CKM, CKMT1A, CKMT2, CLASP2, CLIC2, CLINT1, CLIP1, CLN5, CLPB, CLPTM1, CLSTN1, CLSTN2, CLSTN3, CLUH, CLXN, CLYBL, CMTM5, CNBP, CNPY2, CNRIP1, CNTNAP2, COBLL1, COG1, COG2, COG3, COG4, COG5, COG6, COG7, COIL, COL6A3, COLEC12, COLGALT1, COMMD4, COMMD7, COMMD9, COPA, COPB1, COPB2, COPE, COPG1, COPZ1, COQ9, CORO1A, CORO2B, COTL1, COX4I1, COX5A, COX5B, COX6B1, COX7A2L, COXFA4, CPE, CPLX1, CPNE6, CPOX, CPS1, CPSF6, CPT1A, CPT2, CPVL, CPXM2, CRAT, CRHBP, CRIM1, CRIP1, CRIP2, CRK, CRLF1, CRMP1, CRYBB1, CS, CSAD, CSDC2, CSF1R, CSNK2A1, CSPG5, CSRP1, CSTB, CTHRC1, CTNNAL1, CTSA, CTSB, CTSD, CTSG, CTSH, CTSS, CTSV, CTTN, CXCL12, CYB5A, CYB5B, CYB5R1, CYB5R3, CYBA, CYC1, CYCS, CYP4X1, CYRIA, CYTL1, D2HGDH, DAB2, DAP, DARS2, DBH, DBI, DBT, DCBLD2, DCK, DDA1, DDAH1, DDOST, DDR1, DDR2, DDX1, DDX46, DDX60, DECR1, DEF6, DENR, DGCR2, DGKK, DGLUCY, DGUOK, DHRS7, DHX29, DHX9, DIABLO, DIRAS1, DIRAS2, DKC1, DLAT, DLC1, DLD, DLG1, DLG4, DLGAP2, DLST, DMAC2L, DMGDH, DMTN, DMXL2, DNAAF10, DNAAF5, DNAH12, DNAH5, DNAH7, DNAJA1, DNAJA2, DNAJB2, DNAJB4, DNAJC21, DNAJC6, DNAJC8, DNASE2, DNM1, DNM2, DNM3, DOCK10, DOCK11, DOCK2, DOCK4, DPCD, DPP7, DPP9, DPYD, DPYSL2, DPYSL3, DPYSL4, DPYSL5, DRAXIN, DRC4, DRG1, DTD1, DTYMK, DUT, DYNC1I1, DYNC2H1, DYNC2I1, DYNLT3, DZIP1, ECH1, ECHDC2, ECHDC3, ECHS1, ECI1, ECI2, ECRG4, EEF1E1, EEF1G, EEF2, EFCAB5, EFHD1, EFR3A, EHD2, EHD3, EIF1AX, EIF1AY, EIF2B3, EIF2B5, EIF2S2, EIF3G, EIF3H, EIF3L, EIF4B, EIF4E2, EIF4G2, EIF5B, ELANE, ENAH, ENO1, ENO2, ENOPH1, ENOX2, ENPP2, ENPP4, ENSA, ENTPD2, ENTPD7, EPB41L1, EPB41L2, EPB41L3, EPDR1, EPHA4, EPRS1, EPS8, EPS8L2, ERC1, ERGIC1, ERH, ERLIN1, ERLIN2, ERMP1, ERO1A, ERP44, ERVMER34-1, ESD, ESYT1, ESYT2, ETFA, ETFB, ETFDH, ETNK1, ETNK2, EVL, EXO1, EXOC1, EXOC2, EXOC4, EXOC5, EXOC6, EXOC6B, EXOC7, EXOC8, F5, F9, FAAH2, FABP3, FAHD1, FAM107B, FAM114A2, FAM120A, FAM162A, FAM186A, FAM91A1, FAT1, FAU, FBLN1, FCER1G, FCN2, FCN3, FDX1, FDXR, FETUB, FGFR2, FGL1, FHIP1A, FHL1, FKBP1A, FKBP4, FKBP5, FLNB, FLRT3, FLVCR2, FMNL1, FN1, FOLR1, FOXK1, FPGT, FRMD7, FSCN1, FSD1, FSD1L, FTL, FUBP1, FUS, FXN, FYB1, G3BP1, G6PD, GABARAPL1, GABARAPL2, GABRR2, GALE, GALNS, GALNT3, GANAB, GAP43, GATD3, GATM, GBP1, GBP2, GBP6, GBP7, GCC2, GCDH, GCSH, GDA, GDAP1, GDI1, GDI2, GET4, GFAP, GFM1, GGCT, GGT1, GGT5, GGTLC1, GIMAP4, GLDC, GLG1, GLIPR2, GLMN, GLOD4, GLRX5, GLS, GLUD1, GLUD2, GLUL, GLYAT, GNAQ, GNB4, GNB5, GNG12, GNG3, GNG7, GNPDA1, GNPDA2, GNS, GOLGA2, GOLGA4, GOLGA6L1, GOLM1, GOT1, GOT2, GPC1, GPC4, GPD1, GPD2, GPI, GPM6A, GPNMB, GPR107, GPR37, GPRIN3, GPT, GPT2, GRN, GRPEL1, GSR, GSS, GSTK1, GSTM1, GSTM2, GUCY1A1, GUCY1B1, GULP1, GYG2, GZMH, H1-0, H1-10, H1-2, H1-3, H1-4, H1-5, H2BC13, H2BC15, H2BC17, H2BC3, H2BC9, H3-3A, H3-7, H3C1, H3C15, H6PD, HACL2, HADH, HADHA, HADHB, HAO1, HAPLN1, HAUS3, HAVCR2, HCFC2, HCLS1, HDAC4, HDHD3, HEBP2, HEXA, HEXD, HIBADH, HIBCH, HINT2, HK1, HK2, HK3, HMGB1, HMGB2, HMGCL, HMGCS1, HMGN2, HMOX1, HMOX2, HNMT, HNRNPC, HNRNPCL1, HNRNPH3, HNRNPK, HNRNPM, HNRNPU, HNRNPUL1, HNRNPUL2, HOGA1, HOMER2, HOOK1, HPCAL4, HPN, HPRT1, HSD17B10, HSD17B12, HSD17B4, HSD17B8, HSDL2, HSP90AA1, HSP90AB1, HSP90B1, HSPA12A, HSPA12B, HSPA4, HSPA4L, HSPA5, HSPA6, HSPA9, HSPD1, HSPE1, HTRA1, HTRA2, HYI, IARS1, IARS2, IBA57, IDE, IDH1, IDH2, IDH3A, IDH3B, IDH3G, IDI1, IFI16, IFITM3, IFNA6, IFNA7, IFT22, IFT54, IFT56, IFT74, IFT80, IFT81, IFT88, IGF2R, IGFBP5, IGFBP7, IGSF1, IGSF8, IK, IL16, IL17D, IL1RN, ILF2, ILF3, IMMT, IMPDH1, IMPDH2, IMPG2, INCENP, INPP5D, IQGAP2, IRF2BP2, ISCU, ISLR, ISOC2, ISYNA1, ITGA5, ITGA6, ITGAM, ITGAV, ITGB2, ITGB5, ITGB8, ITM2B, ITPR3, IVD, JAM3, JMJD8, JPT1, JUP, KBTBD11, KCMF1, KCNAB2, KCTD12, KGD4, KHDRBS1, KIAA1143, KIAA1217, KIAA1671, KIF17, KIF5B, KL, KLK11, KRT7, KRT8, KRTDAP, KTN1, KYAT3, KYNU, L3HYPDH, LACTB, LAMP2, LAMP5, LAMTOR5, LARS1, LARS2, LASP1, LCP1, LCP2, LDHD, LETM1, LGALS3, LGALS4, LGI1, LGMN, LIG3, LILRB4, LIMA1, LIMCH1, LIPE, LOC400499, LONP1, LPCAT2, LRATD2, LRBA, LRP5, LRPAP1, LRPPRC, LRRC1, LRRC4, LRRC40, LRRC4B, LRRC4C, LRRC59, LRRN4CL, LRRTM2, LTBP3, LUZP1, LUZP2, LY6H, LYNX1, MACROD1, MACROD2, MACROH2A1, MADD, MANBA, MANF, MAOA, MAOB, MAP1A, MAP1B, MAP1LC3B2, MAP2, MAP3K5, MAP6, MAP7D1, MAP7D2, MAPK3, MAPRE2, MAPRE3, MAPT, MARCKS, MARCKSL1, MARVELD3, MATN2, MATR3, MB, MCC, MCCC1, MCCC2, MCEE, MCFD2, MCRIP1, MDH1, MDH2, ME1, ME2, ME3, MECR, MEGF9, MELTF, MFGE8, MGLL, MGMT, MGST3, MICALL1, MIEN1, MILR1, MINPP1, MIX23, MKLN1, MMAB, MMP14, MMP9, MMUT, MNDA, MOGS, MORC1, MOXD1, MPDZ, MPI, MPO, MPP1, MRAS, MRE11, MRPL12, MRPL39, MRPS28, MRPS9, MSI1, MSN, MT-CO2, MT1A, MT1F, MT1H, MT2A, MTCH2, MTCL3, MTHFS, MTTP, MTX1, MYADM, MYBL1, MYCBP, MYH10, MYH11, MYL12B, MYL9, MYLK, MYO16, MYO1C, MYO1F, MYOF, MYRF, NAA20, NAA25, NAA50, NAALAD2, NADK2, NAP1L4, NAPB, NAPG, NAPRT, NARS2, NASP, NBEA, NBEAL1, NCAN, NCAPD3, NCEH1, NCKAP1L, NCKIPSD, NCLN, NCOA7, NCS1, NDNF, NDRG1, NDRG2, NDST1, NDUFA10, NDUFA12, NDUFA13, NDUFA2, NDUFA5, NDUFA6, NDUFA7, NDUFA8, NDUFA9, NDUFAB1, NDUFB10, NDUFB4, NDUFB5, NDUFB7, NDUFB9, NDUFS1, NDUFS2, NDUFS3, NDUFS4, NDUFS5, NDUFS6, NDUFV1, NDUFV2, NDUFV3, NEBL, NECAB1, NECAB2, NECAP1, NEDD4L, NEDD8-MDP1, NEU1, NFATC2, NFS1, NIBAN1, NIPSNAP1, NIPSNAP2, NIPSNAP3A, NLGN1, NLGN4X, NLN, NME1, NMI, NNMT, NNT, NOAZFP, NONO, NPC1, NPC2, NPEPPS, NPL, NPTX2, NPTXR, NPY, NQO2, NRBP1, NRGN, NSFL1C, NSUN7, NTM, NTN1, NTNG1, NTS, NUCB1, NUCB2, NUDT1, NUDT21, NUDT3, NUDT4, NUGGC, NUMBL, NUP98, OAT, OCLN, OGA, OGDH, OGDHL, OGFRL1, OGN, OIT3, OLFM2, OLFM3, OLFML3, OMG, OPA1, OPCML, OSBPL11, OSBPL1A, OSCP1, OSTM1, OTC, OXCT1, OXR1, OXT, P4HA1, P4HB, PA2G4, PABPC1, PABPC1L, PABPC5, PAF1, PALD1, PALM2AKAP2, PALMD, PALS1, PAPSS2, PARD3, PARK7, PARVG, PAWR, PBLD, PC, PCCA, PCCB, PCDH17, PCK2, PCSK5, PCSK6, PDCD5, PDE1A, PDE1B, PDE1C, PDE2A, PDE4DIP, PDGFD, PDHA1, PDHB, PDHX, PDIA3, PDIA4, PDIA6, PDK2, PDLIM5, PDP1, PDPR, PDXDC1, PDXP, PEA15, PEBP1, PEF1, PF4, PF4V1, PFKFB2, PFKFB3, PFKFB4, PFKL, PGAM1, PGLYRP1, PGLYRP2, PGM5, PGRMC2, PHB1, PHB2, PHF24, PHKG1, PHLDB1, PHYHIPL, PHYKPL, PI3, PI4KA, PIANP, PIK3C3, PIK3R4, PIP4K2A, PIP5K1A, PIP5K1B, PIP5K1C, PIPOX, PITHD1, PITRM1, PKIA, PLA2G7, PLBD1, PLBD2, PLCB1, PLCB2, PLCL2, PLCXD3, PLD5, PLEC, PLEKHA2, PLEKHA6, PLEKHG3, PLEKHO2, PLOD1, PLOD2, PLOD3, PLS3, PLSCR4, PLXDC1, PLXNA3, PLXNB2, PLXNC1, PM20D2, PMEL, PMM2, PMPCA, PMPCB, PNPT1, POGLUT1, POGLUT3, POMC, POR, PPA2, PPEF2, PPFIBP2, PPIA, PPIB, PPIF, PPM1E, PPP1R12A, PPP1R12C, PPP1R14A, PPP1R18, PPP1R1A, PPP1R9B, PPP3CA, PPP3R1, PPP5C, PRAM1, PRCP, PRDX3, PREPL, PREX1, PRKAR2A, PRKCD, PRKCG, PRKG1, PRL, PRLR, PRODH, PRPS1, PRPS2, PRRC1, PRRC2C, PRRG1, PRRT2, PRTFDC1, PRXL2A, PSAP, PSD3, PSIP1, PSMA1, PSMA3, PSMA5, PSMA7, PSMB10, PSMB5, PSMB8, PSMB9, PSPH, PTGES2, PTMA, PTMS, PTPRD, PTPRK, PTPRM, PTPRN2, PTPRZ1, PTRHD1, PTTG1IP, PURA, PURB, PURG, PUS1, PWP1, PXDN, PYGB, PYGL, PYGM, QKI, QSOX2, RAB11FIP1, RAB12, RAB17, RAB22A, RAB23, RAB3IP, RABGGTB, RACK1, RAD23B, RADX, RALGAPB, RALY, RAP1GAP, RAP1GAP2, RAP2B, RAPGEF6, RARRES2, RARS1, RASA3, RASAL2, RASSF2, RBM17, RBM47, RBMX, RBMXL1, RC3H2, RCBTB2, RCC1L, RCSD1, REEP5, REEP6, RELCH, REN, RENBP, REV3L, RFC3, RFX6, RGS10, RGS19, RGS6, RHEB, RHOB, RIDA, RILP, RLIM, RMDN1, RMDN3, RNASE6, RNASEH2B, RNASET2, RNF130, ROCK1, RPAP3, RPH3A, RPIA, RPL10, RPL10A, RPL11, RPL12, RPL13, RPL14, RPL15, RPL17, RPL18, RPL18A, RPL22, RPL24, RPL27A, RPL28, RPL29, RPL30, RPL31, RPL34, RPL4, RPL6, RPL7A, RPL9, RPLP0, RPLP1, RPLP2, RPN1, RPN2, RPS12, RPS15A, RPS16, RPS17, RPS19, RPS2, RPS20, RPS21, RPS23, RPS25, RPS26, RPS27L, RPS28, RPS3, RPS5, RPS6, RPS8, RPS9, RRAGC, RRBP1, RRM2B, RTN1, RTN3, RTN4, RTRAF, RUFY1, S100A10, S100A4, S100A6, S100B, SACM1L, SAE1, SAMHD1, SAMM50, SAR1A, SAR1B, SARAF, SARDH, SARS2, SART1, SASH3, SCAMP1, SCAMP2, SCAMP3, SCAMP5, SCARB1, SCARB2, SCCPDH, SCFD1, SCGB1D2, SCN2B, SCO1, SCP2, SCRN1, SCYL1, SDHA, SDHB, SDR9C7, SDSL, SEC13, SEC22B, SEC23A, SEC23IP, SEC24A, SEC24B, SEC31A, SELENOF, SEMA3A, SEMA3D, SEMA7A, SERF2, SERPINA2, SERPINB9, SERPIND1, SERPINE1, SERPINE2, SERPINF1, SERPING1, SERPINH1, SERPINI1, SFRP2, SFXN1, SFXN5, SGCB, SGIP1, SGTB, SH3BGRL, SH3BGRL2, SH3BGRL3, SH3GL1, SH3GL2, SH3KBP1, SHANK1, SHMT2, SIAE, SIK3, SIL1, SLAIN2, SLC12A4, SLC12A6, SLC14A1, SLC16A7, SLC17A7, SLC19A1, SLC1A2, SLC1A4, SLC22A23, SLC22A5, SLC24A4, SLC25A1, SLC25A11, SLC25A12, SLC25A13, SLC25A22, SLC25A24, SLC25A3, SLC25A31, SLC25A4, SLC25A5, SLC2A13, SLC2A3, SLC39A12, SLC4A4, SLC5A3, SLC6A8, SLC7A11, SLC8A2, SLCO1A2, SLIRP, SLIT2, SMOC1, SMPDL3A, SNAP23, SNAP91, SNCA, SNCG, SND1, SNRPD3, SNTA1, SNTB1, SNX15, SNX7, SOD2, SORBS1, SORBS3, SORD, SORT1, SOSTDC1, SP100, SPAG1, SPARC, SPATA18, SPATA20, SPECC1L, SPG21, SPIDR, SPOCK2, SPOCK3, SPON1, SPP1, SPRYD4, SPTLC1, SQOR, SRGAP1, SRGAP2, SRM, SRP19, SRP54, SRP68, SRP72, SRP9, SRR, SRRM2, SRSF9, SSBP1, STAMBPL1, STAT3, STEAP3, STING1, STMN1, STMN2, STOM, STOML2, STT3A, STT3B, STX1B, STXBP1, STXBP5, STXBP6, SUCLA2, SUCLG1, SUCLG2, SULF1, SUMO2, SUMO3, SUOX, SYK, SYN1, SYNE2, SYNJ2BP, SYT2, TAC1, TACC2, TACO1, TAFA2, TAFA5, TAGLN, TAGLN3, TARS1, TAX1BP1, TBC1D8B, TCEAL2, TCEAL3, TCEAL4, TCEAL5, TCEAL6, TCOF1, TCP1, TCP11L1, TCTN2, TCTN3, TECR, TERT, TESK2, TFAM, TFPI, TFR2, TGFB2, TGFBRAP1, TGM7, THNSL1, THUMPD3, TIMCC, TIMM10, TIMM13, TIMM9, TIMP3, TJP1, TJP2, TK2, TLL2, TM9SF2, TMEFF1, TMEFF2, TMEM109, TMEM115, TMEM126A, TMEM43, TMEM67, TMF1, TMLHE, TMOD1, TMOD2, TMSB10, TMT1A, TMX1, TMX3, TNC, TNFAIP2, TNFAIP8, TNFRSF10B, TNFRSF14, TNFSF8, TNPO2, TNS1, TNS3, TOM1L1, TOMM70, TOR1AIP1, TOR1B, TP53I11, TPD52L1, TPM1, TPM3, TPP1, TPT1, TRAP1, TRAPPC10, TRAPPC12, TRAPPC2L, TRAPPC8, TRIM21, TRIM24, TRIP11, TRPC6, TRPV4, TSFM, TSGA10, TSLIG3A, TSPAN6, TST, TTC3, TTC7A, TTC8, TUBA4B, TUBB6, TUFM, TUT4, TWF2, TXLNA, TXLNG, TXN2, TXNDC12, TXNRD1, TXNRD2, TYMP, TYRP1, UBA2, UBA7, UBE2L6, UBE2O, UBE4A, UBR1, UCHL1, UCKL1, UFL1, UFSP2, UNC5B, UNC79, UPRT, UQCRB, UQCRC1, UQCRC2, UQCRFS1, UQCRQ, UROS, USHBP1, USO1, UTRN, UVRAG, VAC14, VAMP2, VAMP7, VAMP8, VDAC1, VDAC2, VDAC3, VGF, VPS13C, VPS29, VPS37B, VPS53, VSNL1, WAS, WASHC4, WASHC5, WDR11, WDR20, WDR35, WDR48, WDR72, WDR77, WFDC2, WFS1, WIPF1, WIPF3, XPNPEP3, YARS2, YWHAB, YWHAE, YWHAG, ZC3H15, ZDBF2, ZFYVE16, ZFYVE26, ZG16B, ZMPSTE24, ZNF185, ZNF484, ZNF622, ZNF862, ZNF880, ZNHIT6, ZP2
Column: 13024_2020_384_MOESM2_ESM.xlsx-S7_integrative_ranking-Unnamed_1

Paper: PMC7382148
